Paper: PMC12873052
Gene lists read by software from the paper's tables and supplementary files (Rummagene). Names were converted to human gene symbols, whatever the organism studied; row order is not kept.

Column: 12672_2026_4398_MOESM1_ESM.docx-2-ADORA2A
Genes (9): CD160, KIR2DS4, HLA-DPA1, KIR2DL2, CD40LG, HAVCR2, HLA-DRB5, PDCD1, TNFRSF4

Column: 12672_2026_4398_MOESM1_ESM.docx-2-BTLA
Genes (8): CD209, TNFRSF9, PDCD1LG2, HLA-DPB1, HLA-A, HLA-E, CD47, KIR2DL3

Column: 12672_2026_4398_MOESM1_ESM.docx-2-BTN2A1
Genes (9): HLA-F, PVR, TNFSF14, HLA-B, HLA-DQA1, CD226, KIR3DL1, KIR2DL4, CD70

Column: 12672_2026_4398_MOESM1_ESM.docx-2-BTN2A2
Genes (9): HLA-C, SIRPA, TNFSF18, CD80, KIR3DL2, CD27, HLA-DQB1, HLA-G, KIR2DL5A

Column: 12672_2026_4398_MOESM1_ESM.docx-2-BTN3A1
Genes (8): ICOS, KIR2DL5B, CD274, HLA-DMA, TNFSF4, CD86, HLA-DRA, KIR3DL3

Column: 12672_2026_4398_MOESM1_ESM.docx-2-BTNL3
Genes (9): TNFSF9, ICOSLG, HLA-DRB1, TIGIT, KIR3DS1, CD96, HLA-DMB, CD276, KIR2DS1

Column: 12672_2026_4398_MOESM1_ESM.docx-2-BTNL9
Genes (7): CEACAM1, VTCN1, LAG3, IDO1, CD28, KIR2DS2, TNFRSF14

Column: 12672_2026_4398_MOESM1_ESM.docx-2-C10orf54
Genes (8): CTLA4, HLA-DOB, KIR2DL1, TNFRSF18, CD40, HLA-DRB4, KIR2DS3, LGALS9
